Paper: PMC3390390
Source: Rummagene, which extracts columns of genes from supplementary tables. Genes are given as human symbols even where the study used another organism, and not in the table's order.

Column: pcbi.1002574.s010.xlsx-table1-gene_symbol
Caption: the network, while only one of eight cross-boundary targets was identified by SLAP (see **Table S4**)  Comparing with SEA.(XLSX)  Click here for additional data file
Genes (14): ADRA1A ADRA1B ADRA1D ADRB1 ADRB3 DRD2 DRD4 HTR1A HTR1B HTR1D HTR2A HTR5A HTR7 OPRD1

Column: pcbi.1002574.s010.xlsx-table2-gene_symbol
Caption: the network, while only one of eight cross-boundary targets was identified by SLAP (see **Table S4**)  Comparing with SEA.(XLSX)  Click here for additional data file
Genes (8): ADRA2A ADRA2C DRD4 HRH4 OPRK1 OPRM1 SLC6A2 SLC6A4
